Gene lists read by software from the paper's tables and supplementary files (Rummagene). Names were converted to human gene symbols, whatever the organism studied; row order is not kept.

Genes (288): IKBKE, MAP3K20, PAK6, EIF2AK4, PTK2B, PRKD1, SGK2, TGFBR2, PTK2, BUB1, TGFBR1, ILK, FLT4, MAP4K1, BMPR1A, LYN, CSNK1E, PKN2, CDK4, CAMK1G, GAK, GRK5, ERBB2, STK11, MAP3K4, SIK3, CDK2, DAPK1, PIM2, CDK5, HIPK2, MAPKAPK3, BMPR1B, MARK4, ARAF, MAP3K3, SGK3, AKT1, LIMK1, PLK1, DYRK2, FLT1, KSR1, CAMK4, STK40, MAPK3, GRK2, RPS6KA2, BTK, TLK2, PIKFYVE, CAMK2B, MAP3K14, STRADB, MTOR, IRAK4, CDK1, MOS, KIT, RET, MYLK, MINK1, SIK1, CLK3, MAST2, MAPKAPK5, CDK9, PRKAA1, ATM, MKNK1, CHEK1, FGFR3, PRKG2, CSNK1A1L, CSNK1G3, WNK1, MOK, STK3, PDK1, MAP3K8, TBK1, MAPK7, JAK3, MARK2, MERTK, CSNK1G2, CSNK1A1, PRKD2, CDK11B, ABL1, PIK3CB, MAP2K4, HASPIN, DYRK1A, CSNK2B, CHEK2, AURKC, DYRK3, CLK1, PRKAA2, MAP2K1, CDK3, BCR, FGFR4, NPR1, PRKCG, PRKD3, WEE1, CLK2, NEK1, FYN, STK24, INSR, EPHB2, MELK, MAPKAPK2, CDK20, CDK16, SGK1, TRIM28, ACVR1B, KDR, IKBKB, ACVR1, MARK3, TYRO3, TTK, JAK2, CHUK, PAK1, FGR, ERBB4, ATR, PRKCB, MAPK8, DAPK3, SYK, RNASEL, CAMKK2, CDK14, ROCK1, HIPK3, TSSK4, MAPK1, SRPK1, HIPK1, RPS6KA1, TRIM33, DYRK1B, BMX, TYK2, LATS1, CAMKK1, PRKCI, CDK6, STK38, MAPK10, MET, CLK4, ZAP70, AURKB, TSSK6, CDK17, PRKCD, MST1R, BRAF, PIM1, CAMK2A, CSNK2A1, PRKDC, PRKCZ, NUAK1, NLK, MAP2K2, SRC, HCK, RPS6KA4, PRKCE, PRKACB, ERBB3, NTRK1, NEK6, MAP3K1, CDK8, TAF1L, TAF1, EPHB1, ABL2, CSNK1D, FER, PTK6, GSK3B, CSF1R, YES1, LATS2, CAMK1, VRK1, MKNK2, FGFR1, EGFR, STK17A, LCK, STK4, AKT2, SMG1, HSPB8, RAF1, EPHA3, PBK, RPS6KA3, MAPK11, PDK2, PDGFRA, RIPK1, MAP3K7, MAP4K5, RPS6KA6, MAP3K2, IRAK2, PKD1, TP53RK, MAPK9, TLK1, PAK4, PLK3, PKN1, TEC, PRKCQ, PAK2, CDC7, PRKG1, MAPK15, ROCK2, GSK3A, CAMK2G, PRKACA, GRK6, ULK2, MAP2K7, JAK1, CSK, EPHA1, PRKX, PDPK1, MAPK14, MATK, CDK18, PRKCA, AURKA, TRRAP, EIF2AK2, IRAK3, CAMK1D, SLK, BUB1B, BRD2, NTRK2, IGF1R, TNK2, CSNK1G1, NTRK3, RPS6KB1, TRIM24, PDGFRB, MAP2K6, TRIB3, TTBK1, CDK7, ALK, RIPK3, SNRK, MAP2K3, RPS6KA5, CAMK2D, PRP4K, VRK2, IRAK1, RIPK2, MAP3K10, MAP3K5, STK25, NEK3, FES, ULK1, KALRN, DMPK, CSNK2A2, LMTK2
Column: Supplementary_Data_File_2.xlsx-SuppData3_E2K_turquoise_res_2-Kinase
Caption: Supplementary_Data_File_2 – Supplemental material for A Further Analysis and Commentary on: Profiling Changes in Cortical Astroglial Cells Following Chronic Stress  Click here for additional data file

Genes (115): HSPB8, ERBB4, CHEK2, CDK6, PRKAA1, TNK2, CDK2, JAK2, NLK, ERBB3, CASK, RET, RNASEL, NTRK3, FYN, CSNK2A2, MAP4K1, CDK1, SGK1, GAK, RPS6KB1, HIPK2, WEE1, CDK7, MET, EGFR, CSNK2A1, BRAF, BUB1, CAMK4, MAPK14, HCK, IGF1R, DMPK, MAPK9, AURKA, TRIM24, RPS6KA3, BRD2, MAP3K10, SYK, MAP3K2, MAPKAPK2, PRKCQ, MKNK1, CDK9, BTK, RPS6KA2, MAPKAPK3, PRKCZ, AKT1, SRC, TYK2, MAP3K8, PRKG1, DAPK1, RPS6KA4, GRK2, CSNK1E, CSNK1D, CAMK1D, ATR, PTK2B, HIPK1, MAP2K2, ZAP70, PRKCD, TEC, KSR2, LATS2, MKNK2, MAPKAPK5, PRKCE, PLK3, RPS6KA1, CAMK1, LCK, PRKCA, TLK1, MYLK, MAP2K1, KSR1, RAF1, LATS1, PRKACA, NTRK1, ERBB2, BUB1B, YES1, INSR, PRKDC, MAPK3, MAP2K3, ABL1, ATM, NEK2, PIM1, RPS6KA5, MAPK8, PAK6, CAMK2A, GSK3B, STK3, CAMK1G, MAP3K14, BCR, CDK4, MERTK, MAPK1, MAP3K1, HIPK3, RIPK2, NEK3, DYRK1B, MTOR
Column: Supplementary_Data_File_2.xlsx-SuppData3_E2K_orange_results_ki-Kinase

Genes (274): KSR2, ERBB3, CSNK1A1L, TNK2, BTK, LATS1, AURKA, CSNK1D, MAP3K20, CDK11B, PAN3, CDK6, EGFR, MATK, CSNK2B, KDR, TP53RK, MOK, IKBKB, PKD2, NUAK2, EIF2AK2, MAP3K6, EEF2K, CSNK1A1, PDGFRA, RPS6KA3, DAPK1, PRKACA, TAF1L, MAP4K1, JAK2, CAMK2D, CDK1, MAPK15, MAPK9, ITK, ERBB2, TSSK4, MAP2K2, STK17A, STRADA, PLK1, MAP3K5, MAP3K10, MAP3K3, MAPK1, CAMK2G, PKMYT1, MKNK2, MAP2K3, PTK6, PBK, SGK2, PRKCZ, MAP3K14, MARK2, CASK, MYLK2, STK35, PKD1, CHEK1, CLK4, MAP4K3, PAK1, TBK1, CSNK1G3, MAPK8, HIPK1, BCR, CHEK2, PRKAA1, NEK6, INSR, PRKCE, TSSK3, CSK, PRKDC, VRK2, TAF1, AKT2, PKN1, SRC, TSSK1B, NTRK1, ACVR1, CDK3, FLT1, CSNK1G1, TAOK2, BMX, IRAK1, PLK4, MET, MAP3K7, BRAF, PTK2B, MAPKAPK3, JAK3, FGFR4, CDK20, CDK2, PAK6, SIK1, TRIB3, VRK1, AXL, MARK4, ATR, MAP2K4, PRKAA2, KSR1, EPHA3, SMG1, PIK3CA, CDK9, PRKACB, STK38, MAP2K6, TYRO3, AKT1, DMPK, ACVR1B, PIK3CB, BUB1B, CAMK2B, GSK3A, PRKCQ, SNRK, FGR, PDPK1, EIF2AK4, WHR1, MAPK13, AURKB, STK39, PDK1, PRKD1, STK4, CAMK1, NEK2, TSSK6, ABL2, MERTK, PRKD2, RET, MST1R, EPHB2, CSNK2A1, IGF1R, MAPK6, KIT, DYRK1B, DYRK1A, DYRK2, FGFR1, MAP3K4, SGK3, MAP2K1, STK24, TTBK1, CDK4, SYK, MTOR, MAPK14, CAMK2A, RIPK1, TRRAP, ALK, MYLK, CHUK, RIPK2, ZAP70, TGFBR1, NTRK3, FRK, GRK5, UHMK1, FGFR3, FER, GSK3B, MAP4K5, PRKCA, CSNK1G2, TTK, HCK, PRKCH, HIPK3, TYK2, LCK, MAP2K7, MAPK7, RPS6KA5, NEK3, CDK5, PTK2, CDK8, BRD2, RIPK4, PIM1, MAPK10, TRIM33, MAP3K2, MAPK3, STK11, MKNK1, FYN, TEC, BMPR2, PNCK, YES1, SLK, CLK1, MELK, TRIM24, MAP3K8, EIF2AK3, GAK, PRKCG, PKN2, CAMK1D, RNASEL, ULK2, PRKG1, ROCK1, RPS6KA4, GRK2, IKBKE, DYRK3, PLK3, TTN, MAPKAPK2, ERN1, BLK, LYN, MAPKAPK5, STK17B, NEK1, CSNK2A2, HIPK2, TRIM28, ATM, MAPK11, PAK2, PRKG2, AKT3, SGK1, RPS6KB1, PRKCB, ABL1, RPS6KA2, RAF1, TGFBR2, CAMK1G, JAK1, MAP3K1, CAMK4, STK3, CDK14, DAPK3, RIPK3, CDK7, WEE1, PRKCD, TLK1, NLK, PDGFRB, MINK1, CDC7, BMPR1B, IRAK2, CSNK1E, RPS6KA1, BUB1
Column: Supplementary_Data_File_2.xlsx-SuppData3_E2K_magenta_results_k-Kinase

Genes (231): PTK2B, BCR, PRKG2, TAF1, ILK, PDGFRA, BTK, PIM2, CAMK4, RPS6KA6, IGF1R, PKN1, RPS6KB1, RIPK3, MAP2K6, MARK2, PAK1, IKBKB, STK4, PIKFYVE, FER, HIPK1, PDK1, TRIM28, CSNK1E, CSNK2B, STK39, CSNK1A1, NEK2, CDK1, DYRK3, MAPK9, PAK6, PKN2, PBK, PLK1, DAPK3, MAPK1, CDK6, PRKCZ, EEF2K, MAP3K14, ATM, HCK, FGR, CSNK1D, RNASEL, CDK7, RIPK2, MINK1, STK11, SGK2, BRD2, PRKAA2, FGFR3, TRRAP, MAPK14, HIPK3, SGK1, SYK, CAMKK2, CHEK1, CLK1, PASK, EIF2AK2, KSR1, CAMK2B, PKD1, CAMK1D, TP53RK, CDC7, KIT, FLT1, DYRK1B, DYRK1A, CDK14, TRIM24, PRKCA, TYK2, TNK2, EPHA3, RPS6KA2, PRKACA, BUB1B, MAP4K5, PRKAA1, CHEK2, ALK, PAK2, PTK6, MAP2K3, TGFBR1, CSK, KDR, ROCK1, MAP2K4, HIPK2, FYN, RPS6KA5, TBK1, MAP4K1, IRAK1, CDK3, CDK2, YES1, MAPK8, FGFR4, MYLK, PRKCD, MKNK1, MAPK10, CAMK2A, CHUK, GSK3A, NLK, PRKCQ, MAPKAPK3, EGFR, ROCK2, TRIB3, MAP3K1, WEE1, FRK, MAPK7, MST1R, PRKDC, SGK3, GRK5, TTK, CDK4, CAMK2D, AKT1, MAPK11, JAK3, MOK, INSR, TTN, TSSK4, TGFBR2, CLK4, MAP3K5, MAP2K1, DAPK1, ABL2, PDPK1, RPS6KA4, MAP3K2, SMG1, MAP3K8, PTK2, ATR, PDGFRB, ZAP70, MAP3K10, CDK9, MARK3, CSNK2A2, CAMK1, JAK1, PRKD3, BRAF, CSNK1G2, AURKB, JAK2, NTRK1, PLK3, AURKA, GAK, PRKACB, MAP4K3, MAP3K3, PIM1, PRKCH, CAMK2G, MET, LCK, CSNK2A1, CDK8, GRK2, FES, PRKCB, AKT2, MAPKAPK2, DYRK2, MAPK15, TEC, EPHB1, STK3, NTRK3, MTOR, MAPKAPK5, CAMK1G, BMX, ERBB2, PRKCE, VRK2, RAF1, HSPB8, EPHB2, ACVR1, MAP3K6, IKBKE, PRKCG, MAPK3, KSR2, FGFR1, CAMKK1, MELK, MKNK2, CSNK1G1, RET, SRC, CDK5, ABL1, SNRK, MAP2K2, BUB1, CSNK1A1L, MOS, PRKD1, DMPK, MAP3K7, PRKG1, LIMK1, LYN, VRK1, RPS6KA1, STK17A, GSK3B, RPS6KA3, CSNK1G3
Column: Supplementary_Data_File_2.xlsx-SuppData3_E2K_brown_results_kin-Kinase

Genes (223): GAK, IKBKB, NLK, ZAP70, PRKAA2, PRKCH, ATR, HIPK1, BMX, MAP4K1, CAMK2A, EPHA3, RIPK2, TRIM28, MAPK7, RPS6KB1, PTK6, MOK, MELK, STK39, FER, EEF2K, CAMK2G, MAP2K6, MAP3K5, RPS6KA3, MAPK15, CAMK4, MAP3K1, CAMK1D, HIPK2, EGFR, BUB1, PRKCB, RPS6KA4, TGFBR2, CAMK2D, ATM, MINK1, MAP2K3, PRKD2, MAP4K3, PKMYT1, SGK3, RNASEL, JAK1, CSNK1G1, CSNK1E, CDK1, SYK, IGF1R, KDR, MAPK10, PRKCD, PRKACB, BRAF, MAP4K5, CDK8, TGFBR1, SNRK, STRADA, RAF1, CDK7, LCK, NEK2, PAK6, PKD1, MAP3K3, PRKCA, WEE1, MAPK13, RPS6KA5, AKT1, CDK9, STK4, PRKD1, MKNK2, CSNK1G3, MAPK11, CDK5, TAF1, ABL2, EIF2AK2, DYRK3, CAMKK2, MAPK3, PLK3, SGK2, GRK5, DAPK1, EPHB2, SRC, MAPK14, CAMK1, PIKFYVE, CDK14, CSNK2A1, MYLK, FYN, PRKAA1, ERBB2, PLK1, TNK2, PRKACA, PRKG2, MAP3K7, TTN, MAP3K6, MAP2K1, MAPK9, MARK2, CDK4, ALK, PBK, MAP2K2, CHUK, KSR2, CSNK2B, PRKDC, ILK, CDK3, VRK2, FRK, AURKA, MAPKAPK5, CAMKK1, NEK6, AXL, PAN3, DMPK, LYN, LATS1, UHMK1, RET, IRAK1, PIM1, CAMK1G, RPS6KA2, SMG1, CSK, TSSK4, CAMK2B, VRK1, PRKD3, GSK3B, NUAK2, TAF1L, MAP3K2, TRIB3, RPS6KA1, GSK3A, TRIM33, NTRK3, ERN1, BCR, PAK2, ABL1, KSR1, BTK, TBK1, STK35, PDK1, PRKCG, ACVR1, CDK6, CSNK1A1L, PAK1, MAPK8, GRK2, MST1R, PLK4, MKNK1, AKT2, BUB1B, MAP3K8, STK11, JAK2, CSNK1G2, HSPB8, PRKG1, DAPK3, FGFR1, PRKCE, MET, HIPK3, MARK3, PKN2, MAPK1, MAPKAPK2, CSNK2A2, TRIM24, MAPKAPK3, TSSK3, TEC, CHEK1, CSNK1A1, BRD2, STK17A, TRRAP, TTK, TP53RK, DYRK1A, DYRK2, SIK1, FGR, ACVR1B, FLT1, CHEK2, TYRO3, PDPK1, CDK2, MTOR, PRKCQ, ITK, PRKCZ, PTK2, IKBKE, AURKB, CSNK1D, SGK1, DYRK1B, EIF2AK4, MAP2K4
Column: Supplementary_Data_File_2.xlsx-SuppData3_E2K_blue_results_kina-Kinase

Paper: PMC6698990
